Paper: PMC11608262
Source: Rummagene, which extracts columns of genes from supplementary tables. Genes are given as human symbols even where the study used another organism, and not in the table's order.

Column: 41467_2024_54764_MOESM6_ESM.xlsx-FigS4C-Unnamed_0
Genes (5): MX1, RSAD2, IFI44L, IFI27, IFIT3
